Paper: PMC9549413
Gene lists read by software from the paper's tables and supplementary files (Rummagene). Names were converted to human gene symbols, whatever the organism studied; row order is not kept.

Column: Table1.XLSX-Sheet1-Symbol
Caption: Click here for additional data file
Genes (112): CS, CHMP5, PML, SCD, AKR1C1, NQO1, GOT1, HSPB1, IFNG, ANO6, CDO1, BAP1, ATP5MC3, CDKN2A, ATF4, SLC40A1, TMBIM4, GCH1, CA9, HSF1, CISD1, PANX1, PHKG2, CBS, CDKN1A, MIOX, ELAVL1, ALOX12, PTGS2, ISCU, BECN1, ATG5, ZFP36, ZEB1, SOCS1, ATG7, TP53, SESN2, SAT1, EGFR, FTH1, ATF3, TF, EGLN2, HIF1A, MTDH, RPL8, SLC1A5, ALOX15B, PRDX6, SRC, AIFM2, PRKAA1, HSPA5, CARS1, ALOX15, VDAC2, NOX4, LAMP2, GPX4, MAPK1, CD44, FADS2, IDH1, NF2, MAPK3, CAV1, NCOA4, LONP1, PGD, BRD4, PRKAA2, YY1AP1, FH, BMAL1, MYB, KEAP1, ACSL3, CISD2, ALOX12B, AKR1C3, ACSF2, NFE2L2, ALOXE3, EMC2, MT1G, HELLS, PEBP1, NFS1, ATM, TP63, RB1, ACVR1B, STAT3, SQSTM1, ALOX5, CHMP6, TNFAIP3, MUC1, HMOX1, TGFBR1, HMGB1, AKR1C2, DPP4, ABCC1, ACSL4, G6PD, OTUB1, SLC7A11, IREB2, CHAC1, PROM2
